Gene lists read by software from the paper's tables and supplementary files (Rummagene). Names were converted to human gene symbols, whatever the organism studied; row order is not kept.

Genes (7): CDKN1A, HAND1, MYOCD, SCN10A, SCN5A, SYT1, VTI1A
Column: pone.0217796.s014.docx-0-Locus; pone.0217796.s008.docx-0-Locus; pone.0217796.s011.docx-0-Supplementary_Table_6_Index_SNPs_in_Hispanic_Latino_QRS_duration_GWAS_n_15_124_and_corresponding_SNPs_in_the_African_American_QRS_duration_GWAS_n_13_301_12_1; pone.0217796.s010.docx-0-Supplementary_Table_5_Index_SNPs_in_Hispanic_Latino_QRS_duration_GWAS_n_15_124_and_corresponding_SNPs_in_the_European_QRS_duration_GWAS_n_40_407_11_1; pone.0217796.s007.docx-0-Locus
Caption: of normal to normal R-R intervals, a measure of heart rate variability, Table 2, **S9 Table**  Associations of QRS duration index SNPs with other ECG phenotypes (QT duration, PR duration, Heart Rate, and Heart Rate Variability) in the same Hispanic/Latino study population.(DOCX)  Click here for additional data file

Genes (20): CASQ2, CDKN1A, CRIM1, DKK1, EXOG, GOSR2, IGFBP3, KLF12, MYL12A, NFIA, PRDM16, PRKCA, SCN10A, SCN5A, SETBP1, SIPA1L1, TBX20, TBX3, TBX5, VTI1A
Column: pone.0217796.s013.docx-0-Nearest
Caption: and African American GWAS results for association with QRS duration among Hispanics/Latinos[11, 13, 18] (**S8 Table**)  Generalization of the associations in Hispanic/Latino QRS duration GWAS meta-analysis (n = 15,124) for previously discovered loci from QRS duration GWAS among European (n = 40,407), African American, (n = 13,301), and East Asian (n = 6805) populations, and a European-African America meta-analysis (n = 53,708).(DOCX)  Click here for additional data file

Paper: PMC6599128
